Paper: PMC12246268
Gene lists read by software from the paper's tables and supplementary files (Rummagene). Names were converted to human gene symbols, whatever the organism studied; row order is not kept.

Column: 12672_2025_Article_3142.nxml-Table_2-Gene_symbol
Genes (17): ME1 PRC1 FLNA NDUFS2 IPO4 HNRNPU PRDX1 DBN1 FANCI MYH6 RRP1 CHD4 SLC3A2 MYH10 NDUFB10 ACTN2 RPN1

Column: 12672_2025_3142_MOESM1_ESM.docx-0-CS_DRGs
Genes (11): NSUN2 ME1 MYH9 DHX9 PML SQSTM1 PRDX1 ACTB NDUFS2 IPO7 ATG5

Column: 12672_2025_3142_MOESM1_ESM.docx-0-Unnamed_1
Genes (10): CAPZB FLNA HNRNPM MYH6 ACTN2 RPA1 GTF2I IQGAP1 MYH10 DBN1

Column: 12672_2025_3142_MOESM1_ESM.docx-0-Unnamed_2
Genes (10): NDUFA10 HNRNPU FANCI NIPBL ACTN1 NDUFS1 NDUFB10 CHD4 GYS1 TARDBP

Column: 12672_2025_3142_MOESM1_ESM.docx-0-Unnamed_3
Genes (10): PCBP1 HNRNPA3 PCBP2 HNRNPH2 SLC3A2 MYL6 LRPPRC RPN1 HNRNPH1 PRC1

Column: 12672_2025_3142_MOESM1_ESM.docx-0-Unnamed_4
Genes (10): PPIH RRP1 STRAP SART3 HNRNPH3 IPO4 CHCHD3 MRPS17 MYL6B RNH1
